Paper: PMC4552674
Source: Rummagene, which extracts columns of genes from supplementary tables. Genes are given as human symbols even where the study used another organism, and not in the table's order.

Column: pone.0136569.s004.xlsx-Blad1-DOWNSTREAM_MOLECULES_OF_KLF2
Caption: KLF2 include mediators of inflammation (CCL2, CXCL8, PTGS2), vasculogenesis (ANGPT2) and lung development (PPARγ, ACE).(**S4 Table**)  Downstream effectors of KLF2.FC: fold change.(XLSX)  Click here for additional data file
Genes (29): CXCL8 PROS1 ID1 ANGPT2 CCL2 DLL1 KDR RGS3 CXCR4 ADM SERPINE1 LEPR FABP4 CD93 NQO1 F3 GADD45A ACE SLCO2A1 MYC BCL3 UGDH MT2A HYAL2 ITGB5 PTGS2 APLNR TBX5 PPARG

Column: pone.0136569.s003.xlsx-Blad1-DOWNSTREAM_MOLECULES_OF_TNFa
Caption: receptor γ (PPARγ)) and ROS metabolism (cytochrome P450 1A1 (CYP1A1), superoxide dismutase 2 (SOD2)) (**S3 Table**)  Downstream effectors of TNFα.FC: fold change.(XLSX)  Click here for additional data file
Genes (236): SLC1A3 CXCL10 BIRC3 VIPR1 BUD23 TNFSF10 NR1H3 PPARG FOXF1 NR4A2 ST3GAL6 RFX5 ABCC3 JUP HGF SOCS3 ELF3 ACOD1 DCHS1 RGS3 MGMT TRAFD1 CEBPB DUSP5 TSC22D3 TXNRD1 BMPER B2M FABP4 OPTN FGFR1 IL17RD RAB32 RIPK2 HMGN3 HSPA8 NFKBIZ CCL2 LDHA RELB CTSZ G0S2 TNFAIP6 TM4SF1 SPHK1 COL15A1 ATF4 CYP26B1 PSMB10 BCL3 IFNAR2 PLIN2 IL1A IGFBP2 NOTCH4 FGF18 SQSTM1 TRIM63 ARG1 BAX FOSL1 CXCL16 DUSP9 PPIF MGP LRRC8D UTP11 MYC TRPC6 ABCC1 LAMA3 ABCG2 LGALS3 BCL6 COL1A2 VEGFD EDNRB KLF10 E2F1 VEGFA ESM1 SELP ANXA11 HDC AOC3 ADAMTS8 NOS2 KDR GHR HSD11B1 CD82 AVP NTN1 TRPC3 IL1B PPP1R15A SOCS2 COL16A1 DHRS3 AGER CDKN1A RND3 FABP5 PTX3 TIE1 GSPT1 SCUBE1 HPGD AKR1B10 IER3 BDNF TRAF3 SAA1 ANGPT2 COL3A1 EGR2 SLC7A8 KIF20A NOAZFP AMPD3 TEK RGS5 FBXO32 NQO1 CHI3L1 GADD45G PLP1 IER2 AIMP1 ZFP36 CXCR4 CRY1 PLAAT3 IDO1 MMP3 SOD2 POSTN LIF EFNB2 BTG2 HSPD1 ID1 ICAM2 F3 CXCL8 KCNH2 MIF BGLAP TGIF1 MST1R TAPBP RCAN1 NME1 SCUBE2 IL13RA2 CHST2 RCN3 GADD45A SDC4 NFKBIB SPARC FOXF2 STMN1 DKK1 SERPINE1 IGFBP6 HP SLC7A1 TNFRSF11B GRM3 CAVIN3 AGTR1 SLC16A2 ADORA2B NFKB2 ERBB2 DDIT3 LTBP2 NFS1 CAV1 BGN NOCT PLAUR ACE TPT1 PSME1 PLK3 ELK3 GLS CSF3 FOSB PTPN12 OGN PSMB9 BDKRB1 ENPP2 ADM SPP1 PDE2A HSPA4 SNN PHLDA1 WNT3A DUSP2 CEBPG RRM2B HSPG2 ODC1 AEBP1 CLDN4 MAP2K3 CTSF RFTN1 CRYAB CREM NUAK2 UACA NFKBIE CYP1A1 BCL2L13 CHI3L2 MAP2K6 ADAMTS7 ZC3H12A EMP2 ENG SAT1 TGM2 GCLM SLC20A1 RPS11 RBP1 PTGS2 TXNIP BTG3 CDKN2C

Column: pone.0136569.s005.xlsx-Blad1-DOWNSTREAM_MOLECULES_OF_NFE2L2
Caption: z-score 4.796, downstream effectors include inflammatory mediators (IL1B, PTSG2, …) as well as VEGFA (**S5 Table**)  Downstream effectors of NFE2L2.FC: fold change.(XLSX)  Click here for additional data file
Genes (77): GHR KCNMB4 VEGFA SQSTM1 CXCL8 COPS5 CXCL10 CHORDC1 SOCS3 SLC16A2 GCLC S100A13 INMT PGD FXYD1 GCLM GSTO1 SAA1 PSAT1 PAFAH1B1 SLC1A1 CDKN1A GSPT1 ATF4 USP14 CDKN2C CCT3 SLC7A11 GNG3 TXNRD1 EIF2S1 NRSN1 IFRD1 PSMD5 BGLAP PSMD14 RRS1 NOS2 IL1B UBE2K GSTA4 ARHGEF3 GADD45G GABBR1 GSS ID1 SOD2 SRXN1 ABCC3 HSPA9 CCT7 MRPS18B EPHX1 GSR NQO2 IL1A ME1 SAT1 UGDH ABCC1 EPHB4 COL3A1 FTL NOCT ACSL5 RAMP2 CD8B NSMF EMCN SLC7A8 PTGS2 RARS1 CHGB NQO1 ABCG2 BDNF AKR1B10

Column: pone.0136569.s001.xlsx-blad_1-ID
Caption: Table 2. A complete list of these 1989 dysregulated molecules can be found in **S1 Table**  All dysregulated transcripts.FC: fold change, FDR: false discovery rate.(XLSX)  Click here for additional data file
Genes (1983): IRGM IQSEC2 GNPDA2 FAM171A2 ITGB5 PMF1 RARG DHX37 DDIT3 FHL1 ELF3 CYYR1 CTSF NCAPH FOSL1 CD79B DCAF13 FSCN1 CLDN4 TMEM243 RGS5 ORC4 ADHFE1 ARHGAP25 NOL10 CACNB3 ST14 MDH1B DDX52 PNLIP KHDRBS3 FBF1 DDX47 SDAD1 PWWP3B GNL3 ARL14EP CCDC152 HP NFIL3 TSKS AGAP2 TMTC4 UAP1 GPR156 DPEP1 TMTC2 COX18 CCDC28B SPA17 ARHGEF10 ZNF805 TTI2 CNTN3 C12orf43 MYL4 RPF1 TMEM119 FBXO32 PARP2 DPH2 MAP7D3 PARP3 BCL6 EDN3 PTGS2 TRMT6 ARGLU1 DCHS1 PLEKHA8 AHI1 MRPL42 MXI1 CNGA2 FABP4 WDR75 POLR2K HAS2 KDM8 SEPTIN6 TSC22D1 CAD HVCN1 KCNK1 CCT2 ZNF467 TP53I11 MRPS22 HOXD1 HPGD CCDC69 ITFG2 HIGD1B CYCS BEST2 HOXA6 LAMP2 LTV1 ADA TBC1D22B SLC38A11 GNAS EIF2B3 YARS1 PNPT1 MAX PTRHD1 CDKN1A NIF3L1 ATP6V0A2 MYBPH PPP1R13L NSUN4 PDSS1 GJA5 NOAZFP MYO19 MTO1 SPATA18 USP24 HYAL3 LRRC23 PELP1 GLP2R UBALD2 LEPR KNOP1 CRISPLD1 GABRP RAP1GDS1 GCLC FOXF1 CD3E UTP3 MTMR11 STEAP1 EPB41L3 SEMA6C GLRA2 PRICKLE4 ABI3BP ARMCX2 MTRF1 CASS4 ENTPD1 COL6A3 NMD3 TYW5 FZD2 STARD6 LBH ATRIP TRIAP1 ADRA1D HIF3A EPHB4 SLC9A5 KLHL38 LDHA CLXN LAMA2 COL14A1 NQO1 BGLAP IGFBP6 AEBP1 SACK1G TPCN1 PAQR6 ITM2A H3C14 KRT7 CYP1A1 RAI14 LSM5 HSPG2 COL16A1 MADD GNA12 SLC7A5 FABP3 ZNF704 SLC1A3 SMPD4 ZC3H8 ARRB1 ATRNL1 SERPINE1 MYORG TXNRD1 BCL3 BUD23 FOXM1 AFAP1L1 CAPNS2 INPP1 MRPS27 SERGEF PDE3B AMPD2 MAML3 ST6GALNAC6 GPR153 LTO1 RNF183 TRAF3 GDAP1L1 EIF1 EIF2B5 S100A1 GPC3 YPEL3 PRELID2 NRM ABTB2 PITRM1 EZH2 ELAPOR2 AGBL3 KLF15 GSTA4 SAA1 COL6A2 ADORA2B CMKLR1 SLC27A4 CHST1 SWI5 CCL25 SSB CLDN1 MIX23 FHOD1 SMTNL2 SNED1 ACE NME1 SAT1 ATP6V1C1 LRRC8D NR4A2 LMO1 IVL COL13A1 FGFR4 MAGED2 LIMD2 HSPA9 DCUN1D3 EIF3J ADISSP FAXC TMEM39A EPHX4 SSH1 OBSL1 IFFO1 RTN4IP1 ENPP2 FAM117A TEK TRIM62 SRPX EPHA3 LDB1 PSMC6 MRPL11 PWP1 ABRACL SPAG9 AMMECR1 CITED1 PDE10A HARS1 FHL3 COL27A1 SMARCD2 WFS1 CERCAM TMEM183A SLC66A1 RGS22 APEX1 HSD17B7 ZNF232 CIART ADAMTS8 MARCHF3 PRDM6 MXD3 ATOH8 GPR149 IFNLR1 TBX5 MFAP4 CHGB MLLT11 NCKAP5 ARL8A JHY MBTPS1 CARD10 OSGIN2 MAP2K6 EIPR1 PLVAP ORM1 ASB9 NUSAP1 DUSP4 H2BC21 ATP6V0D2 MTSS2 CD81 OLFML2A METTL22 TNFRSF25 PHOSPHO1 TMOD1 TRPC6 IARS1 PROSER1 GJB3 TMEM212 DHX38 PSMD14 PSMB9 MRPL45 NUFIP1 TIGAR HLA-DMA PHEX C6 EMID1 WDR4 SQSTM1 RNF122 CHST7 CCDC88C SORBS3 WNT5B COL3A1 TENM1 C1R PANX1 GAREM2 NUP205 HGF PBDC1 FCGRT CYP27A1 PLEKHA2 ELOVL7 ARHGEF25 HNRNPA2B1 TCF7 TCTA PABPC4 BYSL SOX13 RBM28 TSR1 RIGI OCRL CCDC86 COL15A1 TBX4 ANKRD2 RRP1 COX4I1 SSR2 RMND5B RABEPK CETP DRC11 LRIF1 GCLM MYLK3 DPM1 NBL1 HSPBP1 STON1 ADSS1 NAA25 AFG2B SELENBP1 IL13RA2 BCCIP BATF2 TCP11L2 UPK3B SLC25A47 PPP1R14B ABCF2 GJA3 FKBP11 MPRIP SPAG17 HEATR4 PLCE1 FAM180B MME RAB32 TADA2A NOC4L COL21A1 MOV10 WDR74 EIF2D PSMD5 GALE NIPAL4 MFNG NUP43 DENND2B ELP6 H1-3 ARHGEF3 ACAA1 PPP2R5C GPANK1 MRPL18 GGCT CIT MMP3 USP14 DUSP2 AQP11 NFKBIB NSUN5 NFX1 ELP1 DDX1 CYP4B1 TGFBI RGS6 CLEC14A CTPS1 ENG SULF2 ISG20L2 POLR1H CYP4X1 SLC25A15 NLRC5 CXCL16 GNG11 PPP1R15A ABLIM3 ACTR3B SLIT3 PCSK9 ESYT3 ANKRD10 DQX1 PPIP5K1 NYNRIN ACACB ORMDL1 FCSK SNX16 CCDC184 AAGAB SLC29A1 EML6 GTF3C2 TMCO4 ADCY4 LANCL2 BSCL2 B2M LRTOMT SACK1E TSPAN8 KCNMB4 COA7 PLEKHO1 FAM167B CC2D2A YRDC ST8SIA2 LGALS3 NUP133 IQCB1 FBLN5 OSBP2 SNRNP48 INSC EMCN NUP155 IMP3 TIPE3 PES1 DISP1 POLR1G NOTCH4 PIR U2SURP RPP14 PRPF3 TAOK1 NFKBID PPP2R2A FBLN2 BNIP1 FZD1 IFNAR1 CEP112 MLF1 KLF10 KANK3 COPS4 TIE1 MIF DACT1 NPR3 PLK3 ADM SLC25A32 ACKR5 PCOLCE2 ARHGEF5 RUSC2 GAS7 RND3 TOM1L1 MICAL2 MRM1 RSPO1 C17orf58 OXNAD1 NOCT LRRC36 NEK6 PROS1 SLC16A6 E2F1 ADAMTS2 BGN RRM2B MRPL51 PGGHG BDH1 HMCES KANSL2 PRKRIP1 RNASEH1 CEACAM21 PLXND1 C3orf80 CAMK1G CCNYL1 ARF6 RELB TRAFD1 ADRA1B MYRIP COX7A1 DUSP3 PDCD11 ECRG4 AGPAT5 RBBP8NL ISLR ADCY7 PPP1R1B LSG1 CRYAB FGD5 DDX31 CFAP206 SPOPL RBM34 MMP15 PAMR1 KATNBL1 KRR1 CCT4 PPIF EFCAB11 TTLL6 EIF4A2 NFASC UTP20 COPZ2 CD8B NFKBIE MAP2 AZIN1 RCC1 EPHA1 DGAT2 OLA1 GPN2 POLR2H PSME3 KIF5C PHETA2 ACOT9 LAMA3 HAUS2 GLIS1 SOWAHC MAPK1IP1L BCL6B XPO5 TMT1B ADCYAP1R1 LUZP2 TYW3 CASZ1 TMEM41A CFAP54 MRPL38 SUPV3L1 NPNT FARSB CDH5 GALNT16 NAA15 CINP METAP2 TIPIN ABCB6 TOMM40 HPCAL1 PRSS36 PPRC1 MARCO GSN BEX3 PAFAH2 CXCL10 GAS2L3 IBSP PVR NTN1 UGDH LAMB2 MTHFD1 ZDHHC18 LPAR3 NR2C2AP HSPA14 SLC29A2 EDEM1 MKI67 ARF5 INMT NSUN2 PDLIM5 OTULINL CEMIP SLC43A1 MRPL1 TDRP CHI3L2 TGM3 ECPAS TMEM200B DIPK2B DDX11 MTHFD1L EIF3D RASGRP2 ATP6V1C2 ZBED2 PA2G4 CAPN3 NUAK2 RFX5 POLE3 THYN1 UBA5 RNF115 CHP2 ARL8B GSS PDCD6IP METTL17 POLR2A FGF18 CRYM TYMS C1orf162 SCUBE1 ARHGEF33 TMEM150C EGR1 BDKRB1 C1S NUP54 RAD23B ENHO COQ2 MMADHC MTERF3 NDUFAF5 DLEU7 ANXA9 DDB2 SERPINB6 TIMM44 CAVIN2 MAGIX RALGAPB PTGER3 STMN1 HPSE2 PRX TMEM209 FGFBP1 MRPS24 PMS1 HACD1 BCAR3 PNPLA7 NUDCD1 CAV3 AK9 MNDA C3 SAMD14 ZNF362 FXYD3 UBXN10 NOP16 CDKAL1 SLC19A1 ODR4 RFTN1 DDX27 SEC23B ANKS1A TAF3 ST6GALNAC1 LARS1 FTSJ3 ICA1L RPS7 HSPA8 MLST8 AGER STRAP FBN2 CFAP70 ANGPTL6 UTP15 FABP5 TBX2 IRAK1 C14orf119 ITGA3 MAP3K7CL CCDC3 ECSCR PAQR7 MOCOS C1orf54 RNGTT AEN ATXN2 PROM1 NQO2 ESM1 APCDD1 IL27 DDX23 PGM2 SFN GEMIN2 PKNOX2 DOK4 MINDY4 FGFR1 GPCPD1 USP39 RANGAP1 NRSN1 SKAP1 SRXN1 WDR43 KPNA2 ARFGAP3 SH3BGRL ROM1 NCALD FIP1L1 PDZRN4 ARFGEF2 SNX11 EXOSC10 L3MBTL1 CAMK2G NSMF COQ6 MPPED2 GCDH FASTKD4 PTPRN2 PTAR1 PHLDA1 BLOC1S2 ACVRL1 PRMT3 RIN3 IL1A GJD3 CST3 POLR3D SLC1A1 MNAT1 ABCE1 UCHL5 CC2D1B ZNHIT6 KCNH6 GADD45GIP1 CCT3 ANGPT2 CFL2 NOC2L LAMC1 CRLS1 RASSF1 TREML1 DDX39A EML3 POLB RPF2 GYG1 PRMT2 MSTO1 AVP NR1H3 DDX55 CXCL8 PPP2R3C CYP27C1 PLCB4 DRG1 ERO1A COL4A5 CASP5 ERAL1 PIH1D2 CD74 PIK3IP1 PIP5K1B RPUSD4 MED24 PEX3 FBLIM1 SPAG5 ESAM DOCK10 TOM1L2 CPED1 RASL11A DLL1 SLC16A14 HMGXB3 ADGRA3 TSPAN9 CSKMT RASIP1 FBXO17 NOB1 THSD1 INTU OGFOD1 RXFP4 IPO4 CCNK SYNC ROBO4 TRMT61A DDX10 RIN2 INTS4 HEATR3 C16orf96 MAMDC2 CNIH4 ITIH5 RANGRF DNAAF11 RIOK2 DNAI1 CTHRC1 IGFBP7 DOLPP1 TXNIP SENP8 CEP72 CCDC102A EIF5AL1 FNDC1 RNF19B GAS2L2 RAB5IF DDI2 TRUB2 HOXA1 SPRR1B PFDN2 BCHE TRAPPC13 CD68 POP1 UQCRQ FOSB CERKL MRPS15 YPEL1 JPT1 CORO6 REM1 JCHAIN MRPS31 CAMK1 NDRG4 KLHL35 SLC44A3 ATP2A3 IMP4 P4HA3 H2AC19 PRMT7 DNAJC2 ADAMTS10 DHX35 SLC8A3 EGR2 NUDCD2 NUP35 SEC14L3 MINDY1 CD59 SCO1 SMIM7 XPO4 SLCO2A1 LNPK OGN SNTN SMAD6 RIPK2 ASRGL1 SLC6A8 SDC3 FLII LRIG3 MYBBP1A MTMR6 GNPDA1 SLC60A1 THNSL1 RUNX1 LRRC3 SAMHD1 NPEPPS IL17RD MFAP5 BMS1 RAB11B POSTN ODC1 TSPAN12 NFKBIZ SNX10 AKAP19 ZC3HC1 RADIL POLR3K DOCK11 ARVCF DNAH5 DDX56 ROS1 RASGRP1 LIMCH1 SLC16A13 MANSC1 THBS3 S100A4 CCDC93 UPF3B SYT7 BTBD19 NPR1 N4BP2L1 MPHOSPH6 CDCA8 GFM1 TARS2 TAC3 HEYL GDF10 AP1S3 HOXA4 MXD4 SCD5 PUS1 TNFRSF12A EXOSC9 GMNN CGN KIF26B DAP CCNE2 ELK3 SEMA3G CA12 PLP1 VEGFD JUP TCP1 CD2 CALCOCO1 CMSS1 MPPED1 ARHGAP22 ASNS TRMT10A TAF1C SLC19A3 EEF1A1 TPT1 EGFLAM GFRA3 LIF RUNDC3B HSD17B12 PLAAT3 VPS37A TMEM132E TMC7 PCMTD1 TPST2 DDX17 ARHGAP33 PRTFDC1 TRMT13 KIAA1217 SF3B3 BDNF CACNA1D ZDHHC21 MTMR2 DLL4 CD1D IMMP1L NVL CSF3 PRPF4 TOMM6 CYB561 SAXO2 ETF1 MED17 KDSR PHLDA3 SERINC2 SOCS2 FKBP14 MUC19 RAB11FIP4 PAFAH1B1 WDR3 MTCH2 DNAJC11 EFHC1 RPP25 GLTP HEATR1 ZBTB47 ZC3H12A AADAT CGNL1 SCGB1A1 RSPH4A PAG1 SH3GLB1 BTG2 CSTF2 PYY SLC30A1 HSPA4 C1orf167 CCDC160 VEGFA ACSL5 DCUN1D5 ATP13A5 GRB7 MPHOSPH10 TAF7 MRPL9 STXBP6 SLC27A2 GNGT2 THAP1 NGDN FMOD SLC5A6 HMGN3 IHH GADD45A ZBTB46 NMT1 FOXF2 SEMA6D GMFG PIEZO2 ARG1 RUFY4 CEBPB PGS1 NFS1 OLFML3 RRS1 NTN3 TRIB1 DUSP12 PTPN2 NAV3 N4BP3 RRP7A NLE1 HPX SLC3A2 MRPL35 HLX NAT9 PIK3C2B CROCC ZNF326 UBE2K CDHR3 TMEM88 SMG5 F3 TMEM128 ZNF420 KIAA0408 BRIX1 CCNC UBQLN1 RCC2 LCK PKIG SLC25A33 HYAL2 TM4SF1 RWDD2A NOL12 ABCA5 TNK2 RASSF6 SNRNP200 AKAP5 TSGA10 CRY1 SYT16 HUNK STARD9 CNMD CLDN7 DKK1 PDCD4 CNTRL RRAS2 EMILIN3 UBXN2B SLC12A3 SPIRE1 BAX CDKN1B ATP5MC1 EDNRB GIPC2 ACKR1 ZDHHC14 UBA6 DPYSL2 CREB3L1 SCGB3A1 SEPTIN4 TAPBP LDB2 CRHBP ANKRD1 GCOM1 MAP2K3 EPHX1 C1orf116 GLI1 C1RL TMEM109 TNFRSF11B SH3BP2 VAT1L TAGAP FBXO15 KCNK3 WDR12 QTRT1 SRL CEBPG ESF1 FAM13C QSOX1 LIMA1 MT2A EPHA2 CTSK KCTD11 PDGFRL CLEC1B TOP2A GTF3A KCNG1 GRM3 AXIN2 COL12A1 WNT3A PKIB BAIAP2L1 PTCD2 HDC ATG5 ATF3 WDR86 MRTO4 DDX51 HSPA5 GYPC GABARAPL2 HRH1 TRIP4 UFM1 GP9 PAK1IP1 GREM2 E2F5 SRFBP1 DUSP9 RCL1 ALKBH8 H1-2 PXYLP1 TENT2 SMARCA2 MYO5A ATIC AARS2 FADS3 COQ8A ATP10A CD320 MAPK6 SLC4A3 MCAT KCNE3 SLC16A12 BLTP3B AKAP14 SELP PDRG1 CFAP119 DNAH9 LTBP3 CCNJ LMO2 VCPKMT MTFR1 CD300LG AGTR1 TTC27 RCC1L METTL21A CENPF NECAB3 DACH1 KLK9 CAVIN1 ARG2 PTP4A1 SH2D3C RPL34 NUP50 TNS2 DHODH KCNK17 AQR CCDC81 CALCRL ACAD9 MCUR1 OSR1 ARSJ NT5E PFDN4 BAZ1A COA6 MAOB TRIM47 PSME1 SNX20 RFTN2 FLCN PDK2 PPARG MRPS18B SAMD9L SIGLEC1 TSC1 SUSD4 DTNBP1 POGLUT2 NWD2 ARL4D FAM120B SLC35D4 RAMP1 CEP126 MGAT4A COCH LSM1 ANGPTL2 SLC7A1 PFAS SFRP2 PPP1R14A NOP2 KIF23 SDC4 GTF2H3 XAF1 HDAC7 RRP8 KLF1 FES EML1 XPC CACNA1G CCL2 LAMA1 RIBC1 FTL DCLK3 C1QTNF3 IER3 MATN2 FBXO45 FERRY3 RACGAP1 FBXW4 BRAF SLC7A11 COXFA4L2 COPS5 CDCA7 CD82 ADAMTS7 ISG20 GALM TGM2 SLC6A2 CHST2 SEC23IP VTI1A ABCC3 GPT2 SPHK1 ZMYND19 TNFAIP6 TMEM38B DYNLRB2 POLR3E PCDHGC5 LGR6 RTL5 COMTD1 INO80E ATG16L1 RPP40 HIGD1A PTX3 EXOSC5 UACA CD34 CDKN2C RAPGEF3 LTBP2 RENBP CRTAP DUS4L EIF3B RFX2 SYT15 DBN1 CACNA1C NDST1 IGSF10 ATF6 VARS1 GALT SEC61A2 SPECC1 APLF ADGRB3 TKTL1 DCLK2 GPX7 TMEM266 AVL9 NPHS2 RBP1 RARS1 HSPD1 FOLH1 TSC22D3 ASPN ZFP36 ST3GAL4 CRTAC1 SAC3D1 MRPL2 SLC20A1 PNP BTG3 KRT80 FGF7 EDA2R TRPC3 TSPAN13 CYB5R3 GAR1 TEX10 ACSS1 POLR1B FAM162B EIF2S1 MLLT3 TTLL8 SH3BP5 TARS1 ARL1 MRPL50 EFNB1 GADD45G SAA2 CASTOR1 OLFML1 ERAP1 AP3B2 PSAT1 ADGRA2 PPM1F CD9 ISM1 ZNF277 MGMT IFRD2 DUT TLN2 AMT CXCR4 VGF DNAJC21 GPN3 IGFBP2 LGI4 COQ9 SOSTDC1 IFRD1 GSTO1 H1-4 RPL10 NOL6 ARMC8 PDCD2L PREB ATG4A SIRAL1 LIAS EPHX2 HSPA12B REP15 SLC15A4 NAT10 KIN BFAR CD93 SLX4 NUP42 TCF21 KRT4 RBM19 TRERF1 SLC25A19 POLR1C ABCG2 SLC44A2 GHR RGCC ADAMTS17 PALD1 FRRS1 OGT ALG3 TMOD4 TNFSF10 TNFSF12-TNFSF13 CMBL TMEM140 GOT1 PLXNC1 MIOS SHPK RTKN2 DNASE1L3 ZPR1 EIF4A1 TTLL3 DPT AKAP1 CHORDC1 COLEC12 VMP1 SLC16A2 CISD2 RGS3 PODN FXYD1 MRPS30 PAIP2B EMILIN1 MGP EXOSC3 ERBB3 MYC SLC38A1 ABHD10 TIMM50 EVPL HERC4 ELP2 MARS2 CCDC134 MST1R KIF20A NDUFAF4 RAMP2 SYPL2 UCHL3 ARAP3 ABHD17C HYAL1 ME1 CEP76 AKR1B10 BTBD10 SLC6A4 CAVIN3 OAZ2 TMEM192 PON1 SRP9 SUSD2 CEBPZ SLC7A8 NICN1 TOMM40L RIPPLY3 EGR3 NFKB2 PALLD MRPL3 ATP1B3 SLC27A3 BTF3L4 TMEM218 CTH FREM1 NOL11 G0S2 SNAI1 TCAF1 ANXA6 ZNF622 NME4 MPST PTPN12 SCARA3 ATL1 RSL1D1 CORO2B PRMT5 CCT5 MRPS9 GSR TSPAN2 MRPS10 TMA16 KLHDC8B ZNF593 DLK1 C7orf25 TCHP CSGALNACT1 TPD52L1 CEP78 ST3GAL6 RRP12 MEP1B HOXA2 ZMYM3 COL1A2 BIRC3 CTSZ ATG12 IFT25 DERL3 ABT1 MACF1 GAL3ST1 SOD2 PYGM RPAP1 ATP1B2 INTS10 IGSF6 CEP20 PRXL2A SPP1 FAR1 TNFRSF17 NOS2 AFAP1L2 PFKP RPP30 SNN CEP250 CCDC59 WDR73 LARP1B SSPN RERG EPRS1 TUBA4A ERBB2 RARB PCDH12 TRMT1 MCUB MTF1 ACOD1 RASL12 NMRK1 SLC25A46 AIMP1 SPACA9 SLC39A6 MEIG1 FASTKD3 PKM UTP11 PLRG1 GLS COL9A2 DUSP5 LTBP4 GTF2F2 SRP72 USP15 PDLIM3 PTRH2 IFNAR2 BTD NDUFS1 LDOC1 PRR15L CDKN2AIP HSD11B1 EFTUD2 LRRC59 NOVA2 COL4A6 FLT4 ALKBH7 SERPINA12 C1QTNF4 ATP8B1 TMEM204 HSD11B2 ECM2 CDK15 NTAN1 MTARC2 PRKCZ SRI RPS15A SSTR4 ERCC6 ANXA11 ZNF385A SLC35A1 ARHGEF15 KCNQ4 ARSG ADGRB2 OPTN NPL MPP3 FAM53B TRO CBLL1 UEVLD RNF13 SLC38A5 AP4S1 PLSCR4 TGIF1 DGKB SLAIN2 TUBB1 POLK MMRN2 TRIM63 PDLIM2 GNB5 TSPAN18 CARHSP1 RHPN2 MEI1 LGALS3BP CD207 LRP4 NKD1 MAP3K13 CHI3L1 SCG3 TOMM34 MYBPHL SLCO1A2 DAGLB ATF4 FBXO22 MAP3K19 DKC1 MRPL37 URB1 ARIH1 PDE2A PRPF38A SLC11A1 RCN3 ZBTB9 TIMM17A NOP58 TEKT3 B3GNT7 VIPR1 COL23A1 NCDN CARNMT1 CDC25B KRT72 WDR36 ZMYND12 FAIM PGD ITGA8 EIF2A RCAN1 APLNR PPWD1 FAAH ATP6V1A ZNF521 PPIE STRA6 COPS7B DDIT4 HHAT RPS11 CCM2L SMTN NAPSA INPP5K SLC38A12 DHRS3 UTP4 ZFYVE21 RRAGD RASGEF1B EVA1B STXBP1 CREM SPAG1 STARD8 JPH2 ICAM2 NOP56 METTL16 LFNG AK7 THRA PIP4K2C NBEAL2 TMEM33 METTL13 TMEM132A CDK5RAP1 COLGALT2 CTDSP1 PPM1J ZNF367 MMP11 SLC15A2 GDAP2 TNPO3 GRWD1 KDR CA4 METTL1 BMPER CDKL2 ANKS6 MRPL13 LRPPRC WDR77 SPARCL1 CMTM8 SPARC SAR1B TMEM18 CCNJL TBC1D15 CACNB1 BMP1 NIP7 AMPD3 SERPINI1 SCUBE2 TMT1A AOC3 IER2 RASA4B P2RY2 CNRIP1 ZBTB24 QRSL1 GMNC KIF17 MRPS35 RRP9 CFAP263 GNG3 KCNJ15 GART STC2 FAM78A PLIN2 PSRC1 FAM171A1 PLPP2 PSMB10 NOP14 RABGGTB ZMPSTE24 COL6A1 DYNC2LI1 USP16 BCAM ZNF503 NREP MRC2 TRPV6 EPN3 ALPL ABI3 TMCC2 WSCD1 COLEC11 LRRN1 SRPRB COLEC10 DPH5 CCT7 BEND5 SFMBT1 PTGES2 TRIB3 AIFM2 S100A13 ADAM9 HID1 NIFK PRELP DYDC2 BCL2L13 CEP68 ZFP69 DPH1 TEX14 DNAJA2 FHIT GPR37 GNL2 FOLR2 ATG4D TMEM26 HOXB5 WDFY1 ENO3 EFNB2 METTL23 ITM2B IL1B DUS2 TAF13 AARS1 PLEKHG5 ANKEF1 ABCC1 CHMP2B DNAI3 FAM187A KCNH2 STC1 PDE9A SHMT2 TAF12 MED27 GPNMB OSER1 CDKL1 MT-ND4L GABBR1 PRELID3B RDH14 CYP26B1 FBXO24 TSTD2 CHRM1 ZMAT3 SLC5A9 CAV1 CHST12 JCAD EMP2 CSNK1G1 FMO4 LSAMP TMEM100 ATP13A2 CCT6A CRYBG2 GSPT1 RLN1 PLAUR SLC66A3 ALDH1A1 SESN2 WBP11 F2R PRCP AVPI1 SOCS3 NT5C HEBP1 IDO1 OMD TRIT1 CYS1 COX4I2 UBL5 C8orf48 AMPH
